Gene lists read by software from the paper's tables and supplementary files (Rummagene). Names were converted to human gene symbols, whatever the organism studied; row order is not kept.

Genes (7): ARID1A, CCND1, ERBB2, KRAS, PIK3CA, PTEN, RB1
Column: 12885_2021_8233_MOESM9_ESM.docx-0-Unnamed_0; 12885_2021_8233_MOESM7_ESM.docx-0-Unnamed_0
Caption: 55, 65, 66, endometrioid [17, 55, 56, 66–68], and clear cell [55, 66, 67, 6**9**]  Additional file 9. Comparison of key gene alteration frequencies in the present study and in the literature

Genes (47): ABL2, ACVR2A, ADAMTS20, ADGRB3, AFF1, AFF3, AKAP9, AKT1, AKT2, AKT3, ALK, AMER1, APC, AR, ARID1A, ARID2, ARNT, ASXL1, ATF1, ATM, ATR, ATRX, AURKA, AURKB, AURKC, AXL, BAP1, BCL10, BCL11A, BCL11B, BCL2, BCL2L1, BCL2L2, BCL3, BCL6, BCL9, BCR, BIRC2, BIRC3, BIRC5, BLM, BLNK, BMPR1A, BRAF, BRD3, BRIP1, BTK
Column: 12885_2021_8233_MOESM1_ESM.docx-0-ABL1
Caption: was not included due to the high number of pseudogenes. The second panel included BRCA**1**  Additional file 1. Complete list of all 410 genes sequenced in the present study

Genes (49): CARD11, CBL, CCND1, CCND2, CCNE1, CD79A, CD79B, CDC73, CDH1, CDH11, CDH2, CDH20, CDH5, CDK12, CDK4, CDK6, CDK8, CDKN2A, CDKN2B, CDKN2C, CEBPA, CHEK1, CHEK2, CIC, CKS1B, CMPK1, COL1A1, CRBN, CREB1, CREBBP, CRKL, CRTC1, CSF1R, CSMD3, CTNNA1, CTNNB1, CYLD, CYP2C19, CYP2D6, DAXX, DCC, DDB2, DDIT3, DDR2, DEK, DICER1, DNMT3A, DPYD, KNL1
Column: 12885_2021_8233_MOESM1_ESM.docx-0-BUB1B
Caption: was not included due to the high number of pseudogenes. The second panel included BRCA**1**  Additional file 1. Complete list of all 410 genes sequenced in the present study

Genes (49): EGFR, EML4, EP300, EP400, EPHA3, EPHA7, EPHB1, EPHB4, EPHB6, ERBB2, ERBB3, ERBB4, ERCC1, ERCC2, ERCC3, ERCC4, ERCC5, ERG, ESR1, ETS1, ETV1, ETV4, EXT1, EXT2, EZH2, FANCA, FANCC, FANCD2, FANCF, FANCG, FAS, FBXW7, FGFR1, FGFR2, FGFR3, FGFR4, FH, FLCN, FLI1, FLT1, FLT3, FLT4, FN1, FOXL2, FOXO1, FOXO3, FOXP1, FOXP4, FZR1
Column: 12885_2021_8233_MOESM1_ESM.docx-0-DST
Caption: was not included due to the high number of pseudogenes. The second panel included BRCA**1**  Additional file 1. Complete list of all 410 genes sequenced in the present study

Genes (49): ADGRA2, CILK1, GATA1, GATA2, GATA3, GDNF, GNA11, GNAQ, GNAS, GRM8, GUCY1A2, HCAR1, HIF1A, HLF, HNF1A, HOOK3, HRAS, HSP90AA1, HSP90AB1, IDH1, IDH2, IGF1R, IGF2, IGF2R, IKBKB, IKBKE, IKZF1, IL2, IL21R, IL6ST, IL7R, ING4, IRF4, IRS2, ITGA10, ITGA9, ITGB2, ITGB3, JAK1, JAK2, JAK3, JUN, KAT6A, KAT6B, KDM5C, KDM6A, KDR, KEAP1, KIT
Column: 12885_2021_8233_MOESM1_ESM.docx-0-G6PD
Caption: was not included due to the high number of pseudogenes. The second panel included BRCA**1**  Additional file 1. Complete list of all 410 genes sequenced in the present study

Genes (49): ADGRL3, KMT2B, KMT2C, KMT2D, KRAS, LAMP1, LCK, LIFR, LPP, LRP1B, LTF, LTK, MAF, MAFB, MAGEA1, MAGI1, MALT1, MAML2, MAP2K1, MAP2K2, MAP2K4, MAP3K7, MAPK1, MAPK8, MARK1, MARK4, MBD1, MCL1, MDM2, MDM4, MEN1, MET, MITF, MLH1, MLLT10, MMP2, MN1, MPL, MRE11, MSH2, MSH6, MTOR, MTR, MTRR, MUC1, MUTYH, MYB, MYC, MYCL
Column: 12885_2021_8233_MOESM1_ESM.docx-0-KLF6
Caption: was not included due to the high number of pseudogenes. The second panel included BRCA**1**  Additional file 1. Complete list of all 410 genes sequenced in the present study

Genes (49): MYD88, MYH11, MYH9, NBN, NCOA1, NCOA2, NCOA4, NF1, NF2, NFE2L2, NFKB1, NFKB2, NIN, NKX2-1, NLRP1, NOTCH1, NOTCH2, NOTCH4, NPM1, NRAS, NSD1, NTRK1, NTRK3, NUMA1, NUP214, NUP98, PAK3, PALB2, PARP1, PAX3, PAX5, PAX7, PAX8, PBRM1, PBX1, PDGFB, PDGFRA, PDGFRB, PER1, PGAP3, PHOX2B, PIK3C2B, PIK3CA, PIK3CB, PIK3CD, PIK3CG, PIK3R1, PIK3R2, PIM1
Column: 12885_2021_8233_MOESM1_ESM.docx-0-MYCN
Caption: was not included due to the high number of pseudogenes. The second panel included BRCA**1**  Additional file 1. Complete list of all 410 genes sequenced in the present study

Genes (49): PLAG1, PLCG1, PLEKHG5, PML, PMS1, PMS2, POT1, POU5F1, PPARG, PPP2R1A, PRDM1, PRKAR1A, PRKDC, PSIP1, PTCH1, PTEN, PTGS2, PTPN11, PTPRD, PTPRT, RAD50, RAF1, RALGDS, RARA, RB1, RECQL4, REL, RET, RHOH, RNASEL, RNF2, RNF213, ROS1, RPS6KA2, RRM1, RUNX1, RUNX1T1, SAMD9, SBDS, SDHA, SDHB, SDHC, SDHD, SEPTIN9, SETD2, SF3B1, SGK1, SH2D1A, SMAD2
Column: 12885_2021_8233_MOESM1_ESM.docx-0-PKHD1
Caption: was not included due to the high number of pseudogenes. The second panel included BRCA**1**  Additional file 1. Complete list of all 410 genes sequenced in the present study

Genes (49): SMARCA4, SMARCB1, SMO, SMUG1, SOCS1, SOX11, SOX2, SRC, SSX1, STK11, STK36, SUFU, SYK, SYNE1, TAF1, TAF1L, TAL1, TBX22, TCF12, TCF3, TCF7L1, TCF7L2, TCL1A, TET1, TET2, TFE3, TGFBR2, TGM7, THBS1, TIMP3, TLR4, TLX1, TNFAIP3, TNFRSF14, TNK2, TOP1, TP53, TPR, TRIM24, TRIM33, TRIP11, TRRAP, TSC1, TSC2, TSHR, UBR5, UGT1A1, USP9X, VHL
Column: 12885_2021_8233_MOESM1_ESM.docx-0-SMAD4
Caption: was not included due to the high number of pseudogenes. The second panel included BRCA**1**  Additional file 1. Complete list of all 410 genes sequenced in the present study

Genes (9): NSD2, WRN, WT1, XPA, XPC, XPO1, XRCC2, ZNF384, ZNF521
Column: 12885_2021_8233_MOESM1_ESM.docx-0-WAS
Caption: was not included due to the high number of pseudogenes. The second panel included BRCA**1**  Additional file 1. Complete list of all 410 genes sequenced in the present study

Genes (54): AKT1, AKT2, AKT3, ARID1A, ATM, ATR, BAP1, BLM, BRCA1, BRCA2, CCND1, CCNE1, CDK4, CDK6, CDKN2A, CDKN2B, CHEK2, EGFR, ERBB2, ERCC1, FBXW7, FLCN, IGF1R, KDR, KRAS, MAP2K1, MAP2K2, MAPK1, MET, MLH1, MRE11, MSH2, MSH6, MTOR, NF1, NF2, PALB2, PIK3CA, PIK3CB, PIK3CD, PIK3CG, PMS1, PMS2, PTCH1, PTEN, RAD50, RB1, RET, SMO, STK11, STK36, SUFU, TSC1, TSC2
Column: 12885_2021_8233_MOESM6_ESM.xlsx-Additional_file_6-Gene
Caption: about their OncoKB or ACMG/AMP classification, if applicable - are listed in Additional file **6**  Additional file 6. Detected mutation and copy number variants in analyzed cancer signaling pathways, and their classification

Genes (304): ABL1, ABL2, ADAMTS20, ADGRA2, ADGRB3, ADGRL3, AFF1, AFF3, AKAP9, AKT1, AKT3, ALK, AMER1, APC, AR, ARID1A, ARID2, ASXL1, ATF1, ATM, ATR, ATRX, AXL, BAP1, BCL11A, BCL11B, BCL2, BCL6, BCL9, BCR, BIRC2, BIRC3, BLM, BMPR1A, BRCA1, BRCA2, BRD3, BRIP1, BTK, CARD11, CBL, CCND1, CD79A, CD79B, CDH1, CDH11, CDH5, CDK12, CDK4, CDK6, CDK8, CDKN2A, CHEK2, CIC, CMPK1, COL1A1, CREBBP, CRTC1, CSF1R, CSMD3, CTNNB1, CYP2C19, CYP2D6, DAXX, DCC, DDB2, DDIT3, DDR2, DICER1, DPYD, DST, EGFR, EML4, EP300, EP400, EPHA3, EPHA7, EPHB4, EPHB6, ERBB2, ERBB3, ERBB4, ERCC1, ERCC2, ERCC3, ERCC4, ERCC5, ERG, ESR1, ETV4, EXT2, FANCA, FANCC, FANCD2, FANCG, FBXW7, FGFR1, FGFR2, FGFR3, FGFR4, FH, FLT1, FLT4, FN1, FOXL2, FOXO1, FOXO3, FOXP1, FOXP4, FZR1, G6PD, GATA1, GATA2, GDNF, GNAQ, GNAS, GRM8, GUCY1A2, HCAR1, HIF1A, HNF1A, HOOK3, HSP90AA1, HSP90AB1, IDH2, IGF1R, IGF2R, IKBKB, IKBKE, IKZF1, IL2, IL21R, IL6ST, IL7R, IRS2, ITGA10, ITGA9, ITGB2, ITGB3, JAK1, JAK2, JAK3, KAT6A, KAT6B, KDM5C, KDR, KLF6, KMT2A, KMT2C, KMT2D, KRAS, LAMP1, LCK, LIFR, LPP, LRP1B, LTF, LTK, MAGEA1, MAGI1, MALT1, MAML2, MAP2K1, MAP2K2, MAP3K7, MARK4, MBD1, MDM2, MET, MITF, MLH1, MLLT10, MMP2, MN1, MPL, MRE11, MSH6, MTOR, MTR, MTRR, MUC1, MUTYH, MYB, MYC, MYCL, MYCN, MYH11, MYH9, NBN, NCOA2, NCOA4, NF1, NF2, NFE2L2, NFKB2, NIN, NLRP1, NOTCH1, NOTCH2, NOTCH4, NPM1, NSD1, NSD2, NTRK1, NTRK3, NUMA1, NUP214, NUP98, PAK3, PALB2, PAX3, PAX7, PAX8, PBRM1, PDGFB, PDGFRA, PDGFRB, PER1, PGAP3, PIK3C2B, PIK3CA, PIK3CD, PIK3CG, PIK3R1, PIK3R2, PIM1, PKHD1, PLEKHG5, PML, PMS1, PMS2, POT1, POU5F1, PPARG, PPP2R1A, PRDM1, PRKAR1A, PRKDC, PSIP1, PTCH1, PTEN, PTPRD, PTPRT, RAD50, RALGDS, RARA, RB1, RECQL4, REL, RET, RHOH, RNASEL, RNF2, RNF213, ROS1, RRM1, RUNX1, RUNX1T1, SAMD9, SDHA, SDHB, SEPTIN9, SETD2, SGK1, SH2D1A, SMARCA4, SMO, SMUG1, SOX11, SSX1, STK11, STK36, SYK, SYNE1, TAF1, TAF1L, TAL1, TBX22, TET1, TET2, TFE3, TGFBR2, TGM7, THBS1, TIMP3, TLR4, TNFAIP3, TNK2, TP53, TPR, TRIM33, TRIP11, TRRAP, TSC1, TSC2, TSHR, UBR5, UGT1A1, USP9X, WRN, WT1, XPA, XPC, ZNF521
Column: 12885_2021_8233_MOESM5_ESM.xlsx-Additional_file_5-Gene
Caption: protein coding and splice mutations observed in our cohort is provided in Additional file **5**  Additional file 5. Protein coding and splice mutations observed in all patients included in the present study (n = 82)

Paper: PMC8097933
